Paper: PMC13638430
Gene lists read by software from the paper's tables and supplementary files (Rummagene). Names were converted to human gene symbols, whatever the organism studied; row order is not kept.

Column: Table2.xlsx-Supplementary_Table_2-Supplementary_Table_2_Primer_sequences_used_for_quantitative_real-time_PCR
Genes (11): CCL18 CD163 GAPDH PI3 MRC1 SPP1 TNF CD86 CXCL10 IL1B IL10
